Source: Rummagene, which extracts columns of genes from supplementary tables. Genes are given as human symbols even where the study used another organism, and not in the table's order.

Genes (5): CD40, CTLA4, HAVCR2, LAG3, TNFRSF4
Column: v1.xml-Table_1-Coinhibitory

Paper: PMC5459368
